Paper: PMC11066556
Gene lists read by software from the paper's tables and supplementary files (Rummagene). Names were converted to human gene symbols, whatever the organism studied; row order is not kept.

Column: main.nxml-Table_1-Gene
Genes (7): CAT, GAPDH, GPX1, HSPA1A, NOX1, NOX4, SOD1
